Source: Rummagene, which extracts columns of genes from supplementary tables. Genes are given as human symbols even where the study used another organism, and not in the table's order.

Genes (5): FOS, TBP, DUSP1, NFKBIZ, RHOB
Column: 401_2014_1345_MOESM14_ESM.docx-0-Gene
Caption: Supplementary material 14 (DOCX 12 kb)

Paper: PMC4201759
